Source: Rummagene, which extracts columns of genes from supplementary tables. Genes are given as human symbols even where the study used another organism, and not in the table's order.

Genes (7): MARCHF7, SMURF1, SYTL4, SMURF2, ITCH, NEDD4, UBE4B
Column: cells-12-01161.nxml--Gene_Symbol_E3
Caption: predicted the E3 ligases that could modify OTUD5 with the use of Ubibrowser 2.0 (**Table 3**)  Predicted E3s of OTUD5. (The UbiBrowser is a prediction and presentation website for E3/DUB-substrate interactions. By inputting the DUB of interest, the website will give the predicted substrate information and score.)SMURF2NEDD4MARCHF7SMURF1UBE4BITCHSYTL4

Paper: PMC10136533
